Paper: PMC11912047
Gene lists read by software from the paper's tables and supplementary files (Rummagene). Names were converted to human gene symbols, whatever the organism studied; row order is not kept.

Column: tcr-14-02-881-supplementary.pdf-5-Gene_Symbol
Genes (50): RACGAP1 ORC6 CCNB2 CDK1 CCNA2 CENPI RAD51AP1 FANCI HJURP KIFC1 ORC1 UBE2T CENPA NUSAP1 KIF4A CKAP2L MTFR2 RAD51 TPX2 PLK1 KIF11 RAN CDC45 CDCA5 SKA1 AURKA HMMR CENPH CHEK1 STIL DLGAP5 KIF23 CMC2 TTK RANBP1 CDT1 BUB1 NCAPG2 CCNB1 NCAPG NUP37 SGO1 RRM2 FEN1 NCAPH EXO1 SPC25 KIF14 ARHGAP11A MAD2L1

Column: tcr-14-02-881-supplementary.pdf-5-Gene_Symbol_1
Genes (50): TROAP PRC1 CDCA8 GINS2 BCL2L12 OIP5 CHAF1A RFWD3 CDC25C CDC20 TIMELESS DBF4 SHCBP1 CIP2A GMPS MELK DTL AURKB NDC80 KIF18A FBXO5 RFC2 KIF20A PCLAF CEP55 SNRPG CCNF PARPBP DEPDC1 NIP7 CDC25A RAD54L CENPO PSMD7 PRIM1 MCM10 NUF2 DKC1 CENPL HAT1 MCM6 PA2G4 DSCC1 GTSE1 CKS1B RUMY4 PSMA4 MIS18A MND1 ZWINT
